Paper: PMC10199912
Source: Rummagene, which extracts columns of genes from supplementary tables. Genes are given as human symbols even where the study used another organism, and not in the table's order.

Column: 41598_2023_35312_MOESM7_ESM.xlsx-S8_Unique_to_NA-Unnamed_2
Caption: checked and further intersected with selection signals reported in Southern European populations (Supplementary Tables **S8**)  Supplementary Information 7
Genes (234): VAV2, CYP2C18, PTPRD, SLC4A5, ZC3HAV1, ACAN, LAMB4, CD96, PLCXD2, COMMD10, SOS1, MAMDC2, CATSPERE, RAB27B, OPALIN, RREB1, RYR1, XKR4, PHLDB2, THUMPD2, ILDR2, CDKL4, GLT1D1, ANP32A, FARS2, PNLIPRP3, ELMOD3, SMARCA2, HEXA, SLC44A3, RUNX1, SCFD2, CRB1, ACSS1, LTF, MSI2, RAB17, SMCP, GRHL2, SPAG6, FARP1, FREM1, ADGRB3, ZC3H11D, DPP4, HNRNPLL, PTPRK, ANGPT1, THSD4, MORN2, SLC1A3, ZNF615, COL22A1, MARCHF10, C1orf122, GPATCH2, PALM2AKAP2, NDUFA12, EML6, FHL2, LARS1, NLRP1, CNIH3, SPAM1, FOXP1, LINGO2, SEZ6L, CACNA1A, TRPM3, EMCN, CYP26B1, RUFY3, DCK, GMDS, EGFLAM, SLC27A6, NCALD, SRGAP3, PAMR1, USP6NL, KCNH7, DENND1A, ARL14EPL, DGKH, TET3, TEX29, DNAH14, MAP4K3, NAV2, ATG5, BBS9, CLMP, ZNF614, DMAC1, TMEM59, GEMIN6, TMEM178B, CREBZF, SLC28A3, SHISA6, KCND3, HECW2, OTOG, L3HYPDH, PDE4D, EXOC6B, JAM2, LINGO1, SLC35F4, SLC2A13, DAZL, MECOM, FAM131B, BEND5, TCEANC2, STRA8, SLC25A31, DNAL1, SGIP1, HIVEP3, SLC4A4, BNC2, CXCL12, ARMH1, ADGRL3, RFX3, STON1, LEPROTL1, SAMD7, FCRLB, KCNK17, GPLD1, RORA, PIP4K2A, PKDREJ, TLL2, PLXNA4, COL6A5, CMIP, NDN, THPO, CELSR1, CCDC89, TMEM132B, NUMB, THSD7B, TMEM178A, MYT1L, TINAG, SOBP, KCNQ5, KCNJ6, CAMK1D, ANKS1B, SGCD, TP53AIP1, ETV3L, HHAT, TLR3, DLG2, ARHGAP10, CAPN11, GCH1, PLAC8L1, FSTL5, SLC22A1, MRPS22, NCKAP5, CNTNAP5, AUTS2, FOXO1, KIF5A, MBOAT4, PAX3, NEXN, RMDN2, TLN2, ATL2, DHX57, OPCML, GALM, ACSF3, SMYD3, DCTD, MOB1B, RNF166, RHOJ, CYP1B1, PPM1H, TAOK3, ARHGAP26, PPP5C, SLC26A5, MIDEAS, ATRNL1, STAU2, GRM5, PDE1A, ST8SIA1, SIPA1L2, PARD3B, RMI2, BCL11A, CYB5A, ZNF510, FCRLA, NPAS2, SH3RF2, CTNNA2, TMEM63B, PLCH1, ITPR1, SYT7, FBN2, AGBL4, ARHGEF33, MAGI2, IL1RN, EHHADH, TUB, SNCA, CYTIP, PPP1R21, PPP2R5E, CACNA2D3, RCSD1, FNDC1, SAMD5, TIMM17A, CLCA1, AK5, ZNF432, SERPINB5, ACOD1

Column: 41598_2023_35312_MOESM7_ESM.xlsx-S9_Common_between_NA_and_CEU-Unnamed_2
Caption: checked and further intersected with selection signals reported in Southern European populations (Supplementary Tables **S8**)  Supplementary Information 7
Genes (63): TMTC3, ELMO1, TENM4, TTC39C, TAP2, CD44, THRB, MRAP2, HLA-DOA, TMEM232, POU4F3, ASTN2, PAX1, PRKCH, CCDC102B, GLI2, PDE7B, CEP162, SLC24A5, AGO4, CEP290, CARMIL1, HLA-DQB2, PRRC2A, JAK1, HLA-DRA, ITGA9, NKAIN2, FOXA2, TPRG1, ZBTB20, ZMYM6, AIF1, MCC, PRKG2, APPBP2, PPP2R2B, KITLG, NRG3, BCAS3, GRIK1, CC2D1B, KIAA0319L, MGAT5, MUC22, EPB41L4B, MAP7D1, SCML4, RBM27, PAQR5, CTNND2, OR6N2, CYB5R4, CDH12, GRIK2, PRICKLE2, SFPQ, DGKI, SLC12A1, ZMYM1, MTUS1, IL1R1, LIMCH1

Column: 41598_2023_35312_MOESM7_ESM.xlsx-S10_Common_between_NA_and_WEA-Unnamed_2
Caption: checked and further intersected with selection signals reported in Southern European populations (Supplementary Tables **S8**)  Supplementary Information 7
Genes (28): CSMD1, CCNG2, GLIS3, RPS6KA2, SLC8A1, DOCK2, TAP2, NRXN1, HKDC1, GPHB5, OR52D1, NRXN3, HBG2, P4HB, RNF145, SEPTIN11, HLA-DOA, PSD3, SYNE1, IRAG2, STX3, HBE1, ASTN2, HPSE2, ITGA9, ABR, BACH1, GRIK1

Column: 41598_2023_35312_MOESM7_ESM.xlsx-S11_Compilation_South_Europe-Unnamed_1
Caption: checked and further intersected with selection signals reported in Southern European populations (Supplementary Tables **S8**)  Supplementary Information 7
Genes (1837): CLIC5, TAFA2, HLA-F, GRID2, DMRT1, RFX7, EGFLAM, NEK11, CFAP57, CRB1, CYTH1, FYB1, AKAP13, PDCD6, HSD17B12, HACD3, SLC25A37, TRPM3, SUPT3H, DCDC2, PITRM1, TCP11L1, NRP1, ATP11A, NEK7, PKHD1L1, MMS22L, GNPTAB, HTR7, ZNFX1, GTF3C6, GABRG3, FAM13C, CRPPA, NPHP4, SBF2, RYR2, CYP4F3, PSG4, TRPS1, GLRX3, SPATS2, TBC1D12, TMEM233, CUL2, TBC1D1, COPG2, SLC4A10, PTPRR, ERBB4, MYO5B, KANSL1, MAP3K13, CDH10, HIVEP2, ANO3, SLC39A14, FBXL2, CCDC66, SPTB, PCNX1, PDGFD, MVB12B, COL24A1, DYRK1A, APLF, C14orf39, ING3, PPP4R1, SLC38A12, GALC, ATRNL1, RPTOR, WNT7A, HEATR1, PPP1R3A, UBR3, GNAO1, PPP2R5C, OSCP1, PARP16, PTPRM, NUCLEOLIN, SGCG, FBXW8, NUDT13, MACF1, MTHFD2L, MAML2, CDKAL1, GABBR2, RAB17, PRB1, CTNNBL1, HIVEP1, STK10, NUBPL, PCMTD1, OTOGL, FBP2, PARD3B, ACTR3, U2SURP, RUFY3, OR5T1, ADAM12, TRAK1, BRINP2, SMAP1, RSF1, PPFIA2, PCCA, NSL1, KCNE4, GALNT2, KCNJ6, TJP2, COG6, DMAC1, RARB, MAN1A2, GCH1, CLSTN2, MAGI2, TAMM41, SCUBE2, OPCML, YIPF7, MLXIP, PEX5L, NCAM2, USP10, ARHGEF28, ORC5, TANC2, HACE1, TMEM135, GABRA2, PTPRS, TSG101, CNKSR3, GPC5, CLEC16A, GUCY1A2, TXNDC16, TMEM117, GABRB3, YLPM1, DDAH1, NCOA1, ARHGEF10, SQLE, NFATC1, CLDN14, TMTC2, GPR137B, TRAPPC13, DOCK10, XRN2, ADGRB3, NGLY1, SETD2, ZNF804A, MAGI1, GNG4, PLCG2, DENND6A, CHN1, WT1, ACACA, UBE2K, HDAC4, DAB1, STIL, DNAJC13, DNAH3, EIF4G3, RNASEH2B, CFAP53, NDUFAF2, TOGARAM2, TDRD12, TMEM87A, TOP2B, MORC3, OR5T2, GALNT14, EFNA5, USP20, HADH, AEBP2, C2orf42, LRRFIP1, PLPP1, ALCAM, PREX1, ZFHX4, TAFA4, MSI1, SLC25A25, ANKFN1, SLC4A4, RTN4IP1, PLEKHA6, FSHR, MRTFB, PIAS2, COL23A1, NRAP, FLVCR1, DYNC2H1, REV3L, MICB, STK24, TNIK, FBXO34, HMOX2, UNC93B1, PRPF4, ABCC4, ARHGEF18, GPSM1, MYLK4, IPPK, SCFD2, CLEC3A, RHBDL2, CCDC171, ASAP1, XPO7, PDE8A, RHOBTB1, SUSD5, GOLM1, LAMC2, TNPO3, SMG1, OLA1, CPE, MCPH1, SHC2, FAM135B, MAML3, ST8SIA2, CDH13, OR8H1, USP13, NKAIN1, DPYS, RUNX1, PSMG2, GNAS, GALNT18, CFAP299, LAMC1, OR5T3, CFAP20DC, ASTN2, CSMD1, HELLS, ATXN2, VMP1, SLIT1, DAZL, DPH6, PPARA, DAG1, NSMCE2, FAM174B, MYO3B, PRKACB, CLASP2, SLC22A10, ACSM3, CEP192, DOCK8, AKT3, ITPR2, XPO4, ASAH2B, ZZEF1, LRRC7, RPP14, ENPEP, STAM, RAP1A, KDM2B, SH3D19, PIEZO2, FIP1L1, XRCC4, SV2B, SLC27A6, GALNT13, CDH18, CUBN, MAEL, GALNTL6, GNAQ, HYCC1, MRPL48, ZSCAN18, DNAJC10, SMARCA2, DPP10, ANKRD30A, WDR41, GRM4, CPS1, ZCWPW2, TTLL6, PLCL1, VPS8, KIF1B, PMS2, HLA-G, KREMEN1, ERC2, DAPK1, RBFOX1, NRG3, GABRB1, KCNT2, TIAM2, RASGEF1A, SPRED2, BBX, CCDC18, CFAP44, CCDC50, ZNF66, C6orf89, ASIC2, COMMD1, TUSC3, PRIM2, CATSPERE, BLTP3B, DNAJC16, SYCP2, SLF1, CNTNAP5, FRAS1, CDK7, MERTK, OLFM3, ROBO2, ROR1, APBB2, NOPCHAP1, MASTL, EXOC6B, MEAK7, NELL1, JAKMIP1, CEP89, CES5A, STK32B, CNTNAP2, CCDC169, TACC3, MIPOL1, NUP43, PELI2, NCOA2, HIBADH, RGMA, ITGB8, ZBTB20, CDC42BPA, IDO2, GPATCH2L, PIBF1, PDE1C, STK31, BPTF, NTRK3, ABHD6, GPD1L, FHIT, NOC3L, PRKG2, RIT2, RIPOR2, ANTXRL, TMX3, TTC8, RALYL, KCTD16, ANO4, CLDN10, SLCO1B1, RAB11FIP5, RUNX2, PDK1, DTNA, CADM2, TMPO, ABL1, KCNH1, USF3, UPF2, KCNMB2, PACSIN2, KCNH5, SPRN, CTNND2, RBM33, TTC28, LDAH, FAM184B, ANO2, GBE1, MTA3, NTRK2, UBAC2, SPRR2B, OSBPL8, CDK14, TSPEAR, WEE2, PPP2R5E, FNDC3B, PCDH15, MSH4, TMBIM4, CDK19, ST6GALNAC5, ZRANB3, BCAS3, BRWD1, TYR, SORBS2, TMC1, ATP8A2, KLRD1, BLTP1, LARP4, NOS1, ERCC6L2, WDR70, BBS9, PXK, PRR4, NLGN1, ADCY3, EIPR1, NKAIN3, GET1, PRDM15, GLP2R, SLC25A12, GRIN3A, EPC2, ODF2L, SLC1A2, DNAH11, BACH2, LRMDA, RAP1GDS1, ADAMTSL1, ZNF404, CGNL1, KCNJ15, PCBP3, SORCS3, TPCN2, SGCZ, METTL8, BTBD7, GRIP1, CDH8, FTO, YTHDC2, PLEKHA7, EXOC2, SYDE2, MRPL42, ARHGAP25, ARHGEF3, SAMD4A, PTK2B, SMYD2, QRFP, ZMAT4, ITGBL1, TSNARE1, ARID1B, TBCK, CNGB3, DOCK3, MRTFA, GRIN2A, STPG2, RRP12, SPPL3, ZNF280D, ATP8A1, CLASP1, PEPD, RILPL1, AFF3, DYDC2, NTAQ1, SDHA, KIAA1671, RNLS, CROCC, AFTPH, USH2A, MEI4, EPG5, WWP1, SLCO6A1, DOCK7, KLHL3, LDHC, PYGB, GNA12, HECW2, NOL10, CD96, SDK1, PPP1R42, MBTD1, RALGAPA1, PRELID2, CCDC180, KL, RNF13, SNTG1, HDAC9, TACR3, SNTG2, RBMS2, NCKAP5, SEC22A, WARS2, ROBO1, PRMT8, DCC, MBTPS1, DNAH9, DNAJC6, CADPS2, TAOK3, GLP1R, CFAP206, L3MBTL4, GPM6A, MITF, ME2, LRRC8B, IREB2, MCC, CADPS, TAFA5, ZW10, GRID1, PPP4R2, CENPP, TPK1, CAPN9, EVI5, KLHDC4, TAS2R14, PDHX, CCDC158, NECAB2, SYNE1, PDE4D, SCML4, NAV3, NRG1, FAT3, CIROZ, FMN1, STXBP5L, PDE4B, PLCE1, MALRD1, PCNX2, AK9, DENND1B, TMEM182, TYW1B, XIRP2, C18orf54, CDH11, CEMIP2, LEF1, PLCH1, ZNF586, GORAB, RSRC1, NOS1AP, ATP8B4, ZBTB35, KLHL6, AGBL1, GRM7, ZNF410, DOK6, BAIAP2L1, CSMD3, SASH1, COL21A1, RERG, MTFR1, CNTN1, GEN1, SCAI, SCN11A, VWA2, HIPK3, GRM5, CHRM5, C12orf42, RBFOX2, RCBTB1, KLHL28, RPA1, KIFBP, ATF7IP2, OCA2, CFAP161, C16orf95, ZMYM2, CCDC68, ARHGAP20, PLSCR2, MESD, PRICKLE2, TRPM7, ADAMTS2, TOX, ZFYVE9, FGF2, KANK1, CEP112, MACROD2, ZNF407, FAM227B, OSBPL10, EPB41L4A, RC3H1, POLD3, MCTP1, MSRA, MSRB3, THADA, LRRTM4, ARIH1, ASPM, DEPTOR, TSPAN15, CTNNA3, SYT1, MFSD6, CACUL1, ATE1, RBM6, KDM5A, MYO5C, VAV3, TEX2, DNAH5, SNX29, ZNF385D, RASAL2, CTDSPL, SLC26A5, THBS4, PTPRD, THSD7B, PDSS2, EGLN3, RYR3, CCDC170, C7, LTN1, ZC3H11A, TG, ANK2, MYO3A, CSNK1G2, STIM2, OVCH1, BANK1, SPATA17, VPS13C, INPP5F, NSUN6, TOX2, SCAPER, GDE1, GRIP2, TP53BP1, CNOT2, TRABD2B, SLC44A1, SLC35D4, PDE1A, VPS36, AHRR, ODAD2, VANGL1, FER, SH3RF2, GXYLT2, ARHGAP24, NPLOC4, ADD2, CFAP74, UNC13C, DOK5, PRMT3, SAMD3, SMOC2, HLA-DRB1, ARHGAP8, EIF3E, NALCN, FAM114A2, LSAMP, TMEM192, HTR1E, KPNA7, LRRIQ1, POLI, CERT1, PLB1, DNM3, USP46, ALLC, DENND4A, TRAPPC8, SCP2, SLCO1A2, FBXL17, GABRA4, MAN1A1, XKR9, SAMD12, TMEM74, RFLNA, ZPBP, NKIRAS1, ERI1, NEK10, INTS2, FOXP1, ADAMTSL3, BLTP3A, SOAT1, ATPAF1, STK32C, KLHL29, ARHGEF4, INPP4B, TNS3, DAW1, FCHO2, CCDC91, GAS7, WIPI2, TRIM5, COL6A6, SFTPD, PRLH, TMEM128, ATRN, UTP23, COL14A1, CRTAP, UBE3C, PARD3, EXOC4, ART3, NAB1, MSR1, IFT88, APBB1IP, GTF2F2, ARHGAP11B, WDR72, TYW1, PLEKHM2, ACER3, MED1, SWAP70, CCDC15, ITGA11, GPR158, TXNRD1, HECW1, TASOR, PPP2R5A, GALNT1, DNAAF11, CALN1, RCOR1, MYO6, TTC23, MYPN, CPA6, SOX6, TMEM131, NFATC3, IFT56, CACNB2, DDX10, VWA3B, CFHR3, PPFIBP1, STRN, GRIK1, PPP1R12A, CARMIL1, CCDC186, LRP2, SLC38A9, TENM4, PHF14, FNDC3A, LGR5, CEP350, UBXN2A, ARMC1, TET1, AP2B1, RTF2, CACNB4, FBXL13, FAM194C, NAP1L4, C8A, SLC35E2B, LHFPL3, TUBGCP3, CDYL, TNR, TVP23C, AP1S3, WFDC3, B4GALT1, RASA3, BTBD2, NDUFA12, RERGL, FGD4, CARS2, PALM2AKAP2, OTUD7A, ATP9A, LRAT, ALG8, PRR5L, PLXDC2, KIF20B, ZHX3, TTK, ROCK2, PPHLN1, C8orf34, GRM8, TIAM1, GRB10, B4GALT5, EPHA5, STARD13, PRKAG2, DPY19L4, DENND4C, LINGO2, CNEP1R1, ENPP1, MAP4, STIM1, AGMO, KCNMA1, DGKB, FARS2, FGGY, AGR2, HLA-DPB1, CREB5, DNAH8, ARB2A, ADARB2, BRAF, RPF2, MOV10L1, CLMP, CNNM2, PBRM1, CCDC178, THSD4, POLR2B, PARP1, STAG1, ENTPD1, TUT4, PHACTR4, SPON1, TLK1, PTPRT, CYP2C19, LRRC43, BDP1, BABAM2, SLC25A21, TENM2, MUC2, TOLLIP, CDK8, NME7, EFCAB6, PLAUR, POU6F2, MRPL1, COPS3, RPH3A, DENND5A, NECAB1, ST6GALNAC3, EPB41, RARS1, ARL15, RGS12, ULK4, KAT6B, SIK3, ARHGAP15, LRRC4C, PPARGC1B, CFAP70, SNTB1, PAK2, LRSAM1, NSUN4, LARGE1, INVS, KIRREL3, TMEM212, SLC16A10, AFG1L, CACNA1D, CRLS1, SAMD8, TMEM132B, BMPR1B, TENM3, CEP104, FOCAD, NFAT5, TMPRSS11F, GFRA1, ADCY9, CYSTM1, PIGN, MMP17, KIAA1958, COL5A1, MDN1, PHACTR3, EEF2K, DNAH6, RFX3, CNOT10, PALLD, PKD1L1, WDR11, SOCS5, PFKP, RNASET2, SLC45A4, KATNA1, SYMPK, TPRG1, VAV1, TMEM45B, CHD2, CACNA1C, HIBCH, SACM1L, ATP9B, NEK6, GNAL, MYO7A, ZNF609, PLCZ1, SLC8A3, RNF180, GDAP1, ARHGAP10, SLC30A8, ZNF438, LATS1, SLC5A1, HERC1, FEZ1, ORC3, ADCY2, DHRS4, UBE2R2, PEAK1, PHLDB2, HYDIN, SKAP1, SKAP2, HTR4, PCDH9, BRCA1, MAPK14, SLC2A9, CMTM7, ARHGEF26, KAZN, MAN2A1, CSNK1G3, ZNF292, HSF2BP, PLPP3, SCN2A, ADGRD1, PCLO, EHMT1, AGPAT5, MROH8, CBR4, ST3GAL5, PTPRG, CELA2A, DENND2B, ZNF385B, IPO7, DGCR2, NUFIP2, UEVLD, SUSD1, CUX1, ABHD2, GRIA1, DPP6, TMEM106B, TEAD4, EDAR, GLG1, NEGR1, MAMDC2, EVC, CPNE3, EMCN, PARN, CWC27, FREM2, TNNI3K, IMPG2, IFT57, FZD1, RELN, TTC3, SERPINI1, PRKCI, CR1, DPYSL2, RNF150, THSD7A, THEM4, SFRP4, SUGCT, STYK1, KIF24, MYLK, PPWD1, ADAM10, PLXNA4, VPS41, XYLT1, AXDND1, SPATA16, SEC31A, SP100, LRRC27, RXFP1, TAB2, GRIN2B, BNC2, PIGK, PIK3AP1, ADIPOR2, ADAMTS9, ACSM5, BEND7, DHRS4L2, HS6ST3, LRFN2, COL5A2, CDH23, CTTNBP2NL, FAM13A, PRLR, SHISA9, CLOCK, CNOT6, WDR27, MAPRE2, UNC79, SCMH1, MICU2, NUF2, EDNRA, TNKS, CAGE1, RANBP17, BTBD3, WDR90, NCOA3, ASXL3, EZR, CEP128, ELMO1, SPAG16, SLC4A5, COL26A1, FSIP2, BRINP3, LUZP1, C8B, ETFA, MLLT3, EPDR1, OTOF, TIFA, SLC30A10, HLA-DQB1, LGALS8, STON2, IFI27L1, ANTXR2, ACSL6, LRRC1, LUZP2, DNM1L, OR8G1, RCAN1, MUC16, COL4A4, ATP2B2, APBA2, PHIP, CNGA1, PLOD2, SP140L, SEC23A, CNTNAP3, UMAD1, EPHB1, RAB11A, UNC5A, SPRED1, LAMA5, MEGF11, DNAJB13, PID1, KHDRBS2, GALK2, XKR6, NRXN3, SLC4A8, RAB7A, SCN10A, NTSR1, HHAT, SLC16A12, SMYD3, MYO16, TRPC6, EXOG, HELZ, CRKL, PTGER3, TBC1D32, GBF1, SSPN, ZNF713, MAP3K1, SMARCAD1, NEO1, MYCBP2, ESRRG, SYNPR, DSCAM, CPNE4, ERC1, FILIP1, SLC35F1, GABRA6, CCDC7, NUMB, ARHGAP44, MINDY2, EFCAB13, RALGPS2, IQCH, MAP4K4, TMEM108, ATP8B2, TMC2, AKAP19, MSI2, OPA1, GCNT1, VWC2L, SYNE3, OXR1, ARID4B, NUCB2, FAM149B1, HS2ST1, BICC1, TECPR2, TMEM232, CHCHD6, MYRIP, ZNF710, CNTLN, ANKS1B, RNF24, RIMBP2, SMAD2, RCAN2, FOLH1, SESN1, PAK5, MAGI3, DOCK2, TENT2, LIPK, MTPN, NEBL, TBC1D5, XKR4, FRRS1, HECTD4, ACTB, MGMT, ACYP2, PCED1B, PKP2, RGS6, KCTD8, SPATA13, MAP2K5, CAPRIN1, TNRC6B, CDYL2, SNX30, KLHL14, GCK, CCNYL1, DPY19L1, CHD6, VPS53, NPEPL1, CDH12, FOXK1, NCALD, ASPH, KSR2, KLHL23, USP45, PLA2G6, PSD3, KALRN, ST3GAL3, SPOCK3, CLEC3B, NKAIN2, HHIPL2, SPAG1, GCFC2, RIC1, KTN1, SLIT3, ATAD5, BTNL8, OAT, SLC28A3, DDX50, VWF, GPR39, GFPT1, C6, BTBD9, MTRF1, ABI1, MSH2, CCDC88A, FIG4, CCSER2, WNT5B, YES1, NHSL1, ZSCAN30, CYP2A7, KDM4B, GAS2, CPA4, CYP4F12, PLCB4, ADGRL2, GOLGA8A, CTIF, WWOX, TAF4B, CNBD1, SHOC2, NIPAL3, CYP2C9, MYT1L, SND1, SLC2A13, IMMP2L, PPP2R2A, LMBRD1, MORC1, CERS3, PRRX1, AMBRA1, TDRD9, CBLB, ADGRG7, TBC1D22A, AFG2A, DIAPH3, CHLSN, PRDM16, RALGAPA2, CALCB, SH3BP1, KIAA1217, ZNF780A, KCNIP4, EIF4E3, AGPS, C11orf65, MTX2, ACTR3B, SENP6, LRP6, ZNF677, EYA2, TAFA1, SNAPC4, TEX14, ST8SIA6, ZFAND3, KDM4C, PLD1, ARSB, KCNJ3, ZNF440, CNTN3, LPP, CDIN1, ENTREP2, VIRMA, SLC8A1, PIK3R4, SPIRE1, NPNT, VPS13B, SSBP3, SHANK2, LRPPRC, SLC1A7, ZMYM5, WDR43, KIRREL1, RPS6KA2, RALBP1, ATP7B, STK39, GPHN, ZNF728, CEP290, LDB2, MAP7, NUDCD3, EPB41L5, PTPRJ, SERGEF, ARFGEF2, SAP130, ADCK1, DLC1, RAD18, DIP2C, GDPD1, NTM, RBAK-RBAKDN, ZSWIM2, CCDC39, APTX, PDE8B, WDPCP, PKP4, LAMA2, ZDHHC11, EYS, OSTC, CNTNAP4, EVA1A, FANCA, AGBL3, APLP2, SLC41A2, TBX15, PLAGL1, TRIM9, SUMF1, AMPD3, CFAP210, EPB41L3, PSMG4, SOAT2, SORCS2, MAST4, SYCP1, EVL, GDA, KHDRBS3, MAP2K1, P4HA1, ADH1C, ATP10A, UBP1, PCDH7, ADAMTS12, ECPAS, DCAF17, MCOLN2, RASSF8, B3GAT2, DENND5B, KCNB2, ABCG8, USP7, ACSS3, GNGT1, CCDC146, PPP2R2B, SGMS1, ZNF519, PXDNL, CRISPLD2, SPAG17, ZNF57, FOXJ3, APBA1, SYNE2, CACNA2D3, BCAR3, NALF1, DCLRE1C, ECD, RIMS2, GLI2, ENTHD1, CCT5, ADAM23, CCNG2, ARHGAP32, PP2D1, PTH2R, SULF2, UNC5D, ZSCAN22, COL13A1, SLC9D1, SIPA1L3, KLHL1, PTPRK, STX3, ADGRA3, THBS1, STAU2, UBE2E3, DOCK9, ARHGAP26, UPP2, DNAH14, SEMA3A, POC1B-GALNT4, RGS7, PTPN12, SCLT1, GAB2, SNX16, MOXD1, ANXA3, NDUFB5, ZFPM2, CWF19L2, MAP2, IFTAP, MLPH, MBD5, PDZRN4, KCND2, DSC3, PJA2, SIPA1L1, AUTS2, ALMS1, NOL4, CDK13, COBLL1, DOP1B, GRM3, TENT5A, TSBP1, LRRC28, RYK, PPA1, TXNDC12, KIAA1328, FBXO28, CRMP1, CACNA1B, AGAP1, PI4K2B, CA10, SVEP1, PFN2, ADCY8, PYROXD1, PDGFC, KCNS3, LUC7L2, INSL6, TMEM163, IQCJ-SCHIP1, IPO8, CIMIP4, ME3, SPATC1L, MDGA2, CAMK2A, DPY30, FOXP2, FUT8, ADAMTS19, TRPC7, SLC9C1, PDE11A, KCNIP1, CPED1, RERE, KIF26B, HERC4, PRKN, KIAA0753, ZFP90, ATG7, COG5, CPEB1, ATP13A4, CHD7, POLE, PTBP3, AGTPBP1, ENPP6, BRINP1, UPK3B, DLG1, RBPMS, DLGAP2, FBXO27, LIN52, ATG16L1, COX7B2, FRS2, FARP2, PRSS51, CNTN4, SPOCK1, DLG2, CTNNA2, HSDL2, ABRAXAS1, DNER, BCL11B, NBAS, ZPLD1, BLM, TBC1D31, PRDM5, TMEM51, DNAAF9, DGKH, TULP3, ZNF721, HPSE2, BANP, PCTP, SNW1, CCDC33, GPC6, NBEA, HCAR1, MYO5A, COL11A1, PRIMPOL, ARMH4, TFEC, USP6NL, TBCA, PTPN21, ANKH, GALNT10, ADGRV1, PDZD2, GALNS, ANKRD27, CSRNP3, NEDD4, CNTN5, DENND2A, ANK3, ZC3H11D, SYNJ2BP, RUVBL1, KCNH7, FHOD3, SEMA5A, NAV2, DYM, VIPR2, C6orf58, PCSK5, COMMD10, CSGALNACT1, MEI1, TACR1, CLVS1, RAD9B, CREM, PTBP2, MAPK10, RAB10, INTS14, RASGEF1B, FNIP1, COA1, LCLAT1, GRIK4, XRRA1, STXBP4, ERI3, DCLK1, PCCB, ADAMTS3, DNAJC15, CATSPERB, RNGTT, CHODL, DAAM1, PAPPA, TMEM220, PLCB1, ZNF804B, TMEM252, ERO1B, VPS13A, HLA-DQA1, FHIP1A, RAB30, WNK1, EGLN1, LRP1B, UBE2E2, ZNF148, ZWILCH, PRKCZ, ADAMTS13, POPDC1, ZNF423, TSHZ2, QKI, KAT6A, PDE10A, BARD1, NRXN1, SEMA6D, CECR2, DPYD, ESYT2, FMNL2, ESR1, NFATC2, PHYHIPL, MAST2, ASAP2, PRKCA, ZIC1, KCNC1, GNE, SIRT1, ERICH1, UNC5C, ADAMTS17, CCSER1, PRUNE2, NLRP1, ABL2, PLEKHA8, CCDC148, ITCH, TASP1, CCDC6, AVL9, ROR2, RABGAP1L, CRIM1, AFAP1, PRKCB, PGM5, ZFR, PLCXD3, MTMR2, SRBD1, FGF14, PRKCH, FSTL5, TBCEL, DGKI, SEC14L1, RGS3, PAXIP1, AGRN, PHLPP1, VOPP1, ANO6, TICRR, ABCA13, BCL2L13, ALK, NREP, MUC19, DYTN, DYNC1LI2, NDUFS4, ZC3HAV1, FMNL3, TMEM44, RPN1, COL25A1, ZNF516, PTPRN2, MELK, OLFM2, SPATA6, CHST9, SLC4A7, MMP26, GRIK2, SUGT1, TTLL11, PRKCE, NRCAM, MYO1E, SLC9A9, GSTCD, HBE1, DUS2, VEZT, AGBL4, TRPC4, MACROH2A2, NPAS3, TCERG1, MECOM, ZNF680, RAPGEF4, KIF16B, TBX18, PCSK2, ADK, PLEKHM3, FRMD4A, SLX4IP, DLGAP1, GIGYF2, SLC35F4, ZSWIM5, VAV2, SORCS1, IQSEC1, GPATCH1, SECISBP2L, ATF6, LDHB, ATP11B, PDIA6, INSR, TPCN1, EBF2, ANKRD31, RHBDD1, CLIP2, CSMD2, ALDH1A2, DTWD2, ARHGAP42, SVIL, SPG7, SNX7, MAP3K9, NAALADL2, TCF12, SH3BP5L, PRKG1, STK3, HERC3, AJAP1, UBE2D3, CDH4, ACAP2, PRICKLE1, TRAPPC9, LEMD3, PICALM, MOG, DACT2

Column: 41598_2023_35312_MOESM3_ESM.xlsx-S2_NAvsCEU-Unnamed_5
Caption: unusually long-range linkage disequilibrium when comparing NA with either CEU or WEA (Supplementary Tables **S2**)  Supplementary Information 3
Genes (74): PPP1R21, RORA, TEX29, NDN, SYNE1, STON1, TIMM17A, RNF145, ILDR2, TMEM63B, ANGPT1, ADGRL3, SLC1A3, RNF166, DMAC1, NEXN, SLC22A1, ATG5, SH3RF2, DNAL1, SLC25A31, GPATCH2, CCNG2, EMCN, THPO, C1orf122, CSMD1, MIDEAS, KCNK17, CAMK1D, LARS1, TLR3, DAZL, FREM1, PPP5C, FSTL5, PALM2AKAP2, NCKAP5, RBM27, PLAC8L1, PTPRD, STRA8, RCSD1, LINGO2, SHISA6, TAOK3, PAMR1, IL1RN, SEPTIN11, BBS9, MCC, RREB1, NUMB, HKDC1, CARMIL1, AK5, PAX3, SEZ6L, CYP2C18, GLT1D1, FAM131B, ELMO1, P4HB, EPB41L4B, CAPN11, USP6NL, TP53AIP1, ITPR1, ANKS1B, FHL2, PSD3, ELMOD3, BCL11A, ABR

Column: 41598_2023_35312_MOESM3_ESM.xlsx-S3_NAvsWEA-Unnamed_5
Caption: unusually long-range linkage disequilibrium when comparing NA with either CEU or WEA (Supplementary Tables **S2**)  Supplementary Information 3
Genes (53): TMEM232, TPRG1, TMTC3, MAP7D1, GRIK2, TENM4, SLC4A5, ZMYM1, CCDC102B, CTNND2, KCNH7, SLC12A1, GPHB5, PAQR5, CELSR1, CEP290, CYB5R4, AGO4, PAX1, CEP162, ZNF510, RHOJ, CC2D1B, SLC24A5, PARD3B, APPBP2, RUFY3, GRIK1, SMCP, FOXA2, CDH12, HEXA, GLI2, MRAP2, SFPQ, ZMYM6, DGKI, PTPRK, SPAG6, PPP2R5E, MOB1B, KIAA0319L, PDE7B, DCK, PRKCH, SYT7, MBOAT4, CYTIP, OPCML, KITLG, LEPROTL1, SLC26A5, TET3
